Gene lists read by software from the paper's tables and supplementary files (Rummagene). Names were converted to human gene symbols, whatever the organism studied; row order is not kept.

Genes (5): ASS1, ATM, DOCK11, ERF, ETV3
Column: ijerph-20-02415.nxml--Unnamed_0
Caption: **Table 2**  Preliminary analysisPE1PE2PE3ACGATCASS

Paper: PMC9916372
